Gene lists read by software from the paper's tables and supplementary files (Rummagene). Names were converted to human gene symbols, whatever the organism studied; row order is not kept.

Genes (38): CCN2, VIM, PEG10, FLNA, KRT7, COXFA4L3, EFEMP1, NNMT, CYP24A1, GPRC5B, ITGB6, PFKFB3, LOC128031837, JUNB, TPM1, LOC128031833, KRT17, PLS3, APOL2, TGFBI, EGR1, DKK1, TFPI2, F3, GABRP, TRAM1, SERF1B, CCN1, SAMD9, CAV1, MMP7, ACP6, APOL1, PLOD2, BHLHE40, AXL, TGM2, SLC2A1
Column: 41598_2023_Article_48854.nxml--ens_id
Caption: mechanism of YSK-A, we performed transcriptome sequencing (RNA-Seq) analysis using Calu-3 cells treated with **1**  List of host target genes regulated by YSK-AAC079741.2AL451106.1BX470111.1EGR1SERF1BCCN2CCN1TFPI2DKK1JUNBCYP24A1SAMD9GPRC5BEFEMP1PLOD2PFKFB3BHLHE40VIMITGB6C15orf48APOL2APOL1TGFBITPM1KRT17PEG10ACP6CAV1NNMTPLS3MMP7TRAM1TGM2AXLKRT7GABRPF3FLNASLC2A1

Genes (36): EFEMP1, EGR1, BHLHE40, APOL2, ITGB6, GPRC5B, JUNB, AXL, ACP6, PFKFB3, TGM2, TRAM1, PEG10, CCN2, KRT17, TFPI2, TPM1, CYP24A1, APOL1, SERF1B, MMP7, KRT7, SAMD9, CCN1, GABRP, SLC2A1, DKK1, F3, COXFA4L3, PLS3, TGFBI, VIM, NNMT, CAV1, FLNA, PLOD2
Column: 41598_2023_Article_48854.nxml--symbol

Paper: PMC10700534
